Paper: PMC12837529
Gene lists read by software from the paper's tables and supplementary files (Rummagene). Names were converted to human gene symbols, whatever the organism studied; row order is not kept.

Column: 13048_2025_1912_MOESM1_ESM.docx-0-Antibodies
Genes (13): MFN2, AMH, TP53, GAPDH, TIMM23, DDX4, PCNA, SOD2, CDKN2A, FSHR, TOMM20, SOD1, GPX4
